Paper: PMC12259264
Source: Rummagene, which extracts columns of genes from supplementary tables. Genes are given as human symbols even where the study used another organism, and not in the table's order.

Column: jci-135-189574-s037.pdf-0-Acute
Genes (5): ILF3, TNRC6B, SPRED2, ZBTB7B, ASXL1

Column: jci-135-189574-s037.pdf-0-Early
Genes (6): ZBTB7B, DDX5, ZEB2, ILF3, SPRED2, EIF4E3

Column: jci-135-189574-s037.pdf-0-Late
Genes (6): ZBTB7B, MBTPS1, LEF1, CRIM1, SPRED2, ZEB2

Column: jci-135-189574-s039.xlsx-Fig_5A_left-SYMBOL
Genes (1003): LARP1, GPATCH2, C20orf203, SDCCAG8, TNRC6B, CSNK1E, ZNF385A, TAOK3, ATXN7L1, KCNJ1, CHD4, DGKA, TTC9C, NSF, CDK5RAP3, SAMD9, YWHAH, PUM2, TARBP2, PAX7, NAV3, TPM1, PHF12, SPOP, RUSC2, UBAP2L, ZNF462, RBM5, HOXB2, EIF2AK4, TOP1, CTNND1, ZNF609, IKZF3, FOXD3, CYRIB, JADE1, LMNA, KCNMA1, MSMP, ANKS1A, ZBTB44, LSAMP, RFX3, ZFYVE28, ZMIZ1, EVX1, ZNF281, RIMS3, NDFIP2, MYEF2, EZH2, SOX5, MAPK10, PDIK1L, RNF19B, SSBP2, INSYN1, CAMKMT, SPRED1, PNISR, LDB3, IFTAP, ARID5B, GPRC5B, RGS6, FOXD2, SH3GLB2, TNKS, CHD1, CHD7, LTBP3, PTEN, ARPP21, BCL9L, BCL2, PDE3B, GGA3, FLI1, NCOR2, SLC44A1, PLD3, PPP4R3B, PCCA, HOXC5, ILF3, PDLIM4, MED13, EFNA5, RAB3D, RPRD1A, KCNH8, ZNF703, LIN54, MRGPRG, RAPGEF2, CSNK2A1, PBX3, SLIT3, RPS6KC1, EIF4EBP3, SYNGAP1, GSE1, NFAT5, ACIN1, LHX1, SELPLG, PLEKHO2, ESRRG, SPTBN1, STRA6, EPC1, CAPRIN2, ETV4, NR4A3, BNC2, TCAIM, G3BP2, TRMT6, FEZF1, DAZAP2, ID3, RNMT, PPIE, WDR20, IGF1R, TCF4, WNK1, WDR33, PAM, SMG7, TMEM256, DCLK2, GPR37L1, B3GNT2, ADGRL2, URI1, MBNL2, ATP2B3, RABGAP1, CCNT2, UBR5, FBXL14, TUT4, MSI2, SUPT5H, OSGIN2, ZNF474, EIF1B, HNRNPM, CD40LG, TIGIT, ATXN2, EMILIN1, ABCG1, PRDM11, HAT1, ATG4C, EML2, BZW1, CACNA1G, ZBTB10, HOXB4, IPO13, CAMTA1, BRAF, DDX6, MRPS6, MLLT6, CDH23, OLR1, TRIP4, RHOBTB2, NPTN, CREBBP, OLIG3, CDCP1, NRDE2, SEPTIN8, B3GALT2, GADD45A, RAB2A, NR1H3, ZSWIM4, BABAM2, SKA2, MAP3K7, MICAL2, TSHZ3, ADD3, IRS2, USP7, HIRA, VCP, FOXP4, CCAR1, MARCKS, DLG1, FHL1, ZNF827, CDKN3, FOXG1, ZFC3H1, ZNF618, FIGN, ZNF589, CELF4, GARRE1, MAPKAP1, KCNIP1, DCDC1, MEF2C, SMG1, PRCC, CREM, CLTA, HIVEP3, PEX14, TMEM164, ANKRD52, PCDH7, CALCOCO1, TANC2, GGCT, TP63, SLC7A7, PBRM1, CASZ1, AKAP6, RNF220, PRKD1, FZD2, ZNF687, CCSER2, CPSF3, TNFRSF1B, USH2A, ETV1, CDK13, VTI1A, RUFY3, ESRRB, RABAC1, WIF1, KAZALD1, FGF13, PANK1, PPP2R2B, HNRNPH3, CDKN1A, LUC7L3, RUNX1T1, ZBTB12, ZNF831, INO80D, CCNE1, KLF12, ATP11A, KLHDC8B, BCL11B, SKIDA1, AP3B1, MBTPS1, MICALL2, USP4, SALL2, R3HDM2, POLR3B, SEMA3F, SRSF4, PHF21A, TBC1D5, MN1, ASXL1, CUX1, FAM193B, CSGALNACT1, DACT1, NRXN3, MMP14, SSPN, HOXC4, DOCK10, CELF6, SND1, DOCK9, SZRD1, RFLNB, WASF2, ZDHHC5, ZDHHC16, BCOR, GTSF1L, ACTRT3, SMG6, TET3, PIK3C3, CHAMP1, PPP1R18, ZNF423, PSMD11, SATB1, ERBB4, AEBP2, MYC, HSD11B1, TIMM23, GRID2, OGT, MZT1, ADK, SPTLC2, SPRED2, ZBTB18, WWP2, WDPCP, NDUFAF2, NRARP, BCL11A, EDA, FNDC3B, CACNA1D, SBNO1, BNIP3, EP400, ARID1B, EBF1, AOPEP, RMP64, IQSEC1, INTS6, CDYL, NDST1, PPM1G, MTA1, UNCX, ARB2A, GBA3, MAT2A, DNAJB5, ZDHHC14, TMEM161B, ZBTB16, BACH2, ZFP36L1, ANKRD44, SEPTIN3, CZIB, FOXE3, ADNP, KAT5, KALRN, ACVR2A, FAM241A, HNRNPLL, FAF1, FAM168A, ADAM23, HNRNPA1, AHI1, HCAR1, TTC7B, NRSN2, PIKFYVE, POLD4, SPI1, MYO3B, STARD13, POU3F1, KCNC1, NELL2, PTPRD, CACNA1S, PRDM16, ICE2, MBD6, MAP3K20, MRPS9, ETV6, SMARCE1, AIP, RIOK1, ENAH, SH3RF1, REV3L, PBX1, APC, UBR3, SCN4A, CLTB, RTL1, AGR3, NHEJ1, PRPF40B, BRD7, SMAD2, PTPRC, MEIS1, TNFSF11, ZNF608, PRDM1, PRL, MIPOL1, GSN, KCTD2, KCND3, OGDH, CDIN1, HOXB8, HOXC8, SLITRK5, RARG, CD28, DUSP6, HOXA4, FBXW8, PPP2R5A, TCF7, MYB, CALR, YPEL2, MLLT3, CLVS1, NAGS, HYCC2, RYBP, KLHL28, PIK3CA, PMFBP1, GMDS, TOX3, RBM20, ARL14EP, FXR1, RC3H1, PPIL4, GRK2, WDR11, BRPF1, KLF7, MACROH2A1, PPARG, CDC42BPA, NRXN2, DST, PREX1, SRSF7, PUM1, KLHL23, ERLIN2, MTDH, SHC3, RERGL, SLC25A36, EIF3D, LHX5, TMCC1, AMBRA1, R3HDM1, CCDC25, ADTRP, EFNB2, VPS13B, NR1D1, DARS1, GPR173, LMO4, INTS2, PPP1R21, ANK2, DNAJC24, RBM14, DPF3, CIT, SOST, TRIM33, CPEB2, TSHZ1, EIF4E3, ZNF106, HHEX, FGD4, ZEB2, MYH10, DENND10, SMAD3, RIC3, INHBA, POU3F2, KDM6A, MAP2K5, ZFR, PLAGL1, DHRS11, DGKB, NR2F2, SLAMF7, FANCL, LTBP1, CDK12, EIF4G3, CLK1, PIAS2, SERGEF, FOXP2, RPN1, ACSS3, CHPF2, ZBTB34, FBXO9, PRKCH, CTIF, TRPS1, YLPM1, CDHR1, RBFOX3, DDX17, ETS1, BSCL2, LRP4, SLC12A3, DNAJC19, CDK6, CCDC160, NFE2L2, LIN7A, PAGE4, ITGA7, PCBD2, NTM, NAV2, GATA2, ALDH1A1, SNX17, TLX3, CELF3, POLA1, WDR26, FBXW7, ZDHHC9, MAP7, CXXC5, PDCD1, BTBD3, BTRC, ACVR2B, NOL4L, ABCC9, CCDC47, EGR3, FBLN5, GTF2F2, TP53BP1, DENND1A, LRRC8D, AHCYL1, KDM2B, ZNF219, PURA, SP4, SH2D3C, GRIK2, CSNK1G3, HOXB5, OLFM4, MCTP2, GPR68, EIF4G1, ZIC3, CLIP1, RNF44, DENND1B, RAB2B, NCOA2, SMAD1, PIPOX, ACACA, ANKFN1, RNF217, RYR2, NR4A2, GLCCI1, RPL10L, SPRY2, NRGN, NFIB, STK38, DDIT4, MEF2D, CPSF6, RMDN1, TRIM66, CCDC178, SNRNP70, SLC12A2, FMR1NB, METAP1D, MBOAT1, PDE1B, NPSR1, IFFO1, MIDEAS, KAZN, MBNL1, ARIH2, HRH4, SLC22A17, NFIX, SNX27, DGKZ, AP5M1, SH3PXD2B, DDX5, CREBRF, ELAVL4, NEK6, DHX15, PDZD2, HOXB7, FOXN3, PHC2, KIF1B, SH3PXD2A, RPLP1, ATP11B, AGTR1, IDH3B, HECTD1, ZBTB7B, CDAN1, BLCAP, IL3, POU2F1, AUTS2, PLCL1, TGFBI, TBX4, GRM7, NCDN, MFN2, WNT4, RAPGEF4, MSANTD2, HNRNPR, RREB1, USP33, SIK3, NRP2, UBA7, FAM120B, RARA, AGBL5, MAP4K4, UBE2H, GPAT3, CD244, SAMD4B, KANSL1, MLLT11, ARHGAP15, MVB12B, TEX10, CSNK1G1, UNC5D, ZNF655, VSTM2A, KLHL32, CKAP5, SGMS1, VPS13D, HINFP, HAAO, HES1, RRAGC, ATP6V0A1, MLF2, RRS1, AVIL, NR2F1, SLC6A9, EWSR1, TM7SF3, NHSL2, RPGRIP1L, MAP3K1, PSMD14, RIN2, NKD1, TBC1D2B, FOXB1, SLF1, YTHDF2, SSBP3, RSRC1, TFPI2, RNF34, AAK1, TLE4, PLCD4, CNOT2, RASGRP2, POU2F3, CLYBL, SMYD2, U2SURP, DLL4, EXT1, SLC4A7, PAX8, CLASP2, PDSS2, TNRC6C, FANCC, CITED2, FAM222B, SPATA24, ARMC8, LTBP2, LMO1, CLDND1, GAL3ST4, CHCHD3, MYLK2, WDR82, DLX1, LRMDA, LRRN1, VSIG4, NDUFB9, MSL1, IGF2BP2, RC3H2, NCOA5, RUNX2, KIF21B, RYR3, JARID2, GDF5, POMC, EHBP1, UBE3A, ZBTB20, NELFCD, RASGRP4, TTC39C, POFUT1, GBE1, HIPK1, PPP1R16B, INPP4A, HIPK3, UCN2, NSD3, RGS3, TNP1, STK24, CSE1L, RBM26, E2F3, EVI5, PSMB7, SLC24A2, RORA, TCF20, KDELR3, SMAD7, TOX2, FAM120A, PATZ1, SORBS1, LEF1, SCARB1, WWOX, DDX3X, CCDC28A, DNAJB9, TMEM273, SF1, BIRC6, DACH1, TLE1, ZFPM2, PDGFRB, FBXW4, SPEN, TLE3, USP15, SKAP1, TBC1D10C, ZDHHC1, MGAT4A, PAX5, BCLAF1, OPCML, TAOK2, KLHL29, C17orf67, FBXL2, TXNDC11, SNX9, KCNS3, MAF, NLGN2, AIFM2, SNX1, ATL2, SLC15A4, CSNK1D, POGZ, MYO18A, ANGEL1, MYL3, PHC3, NKX2-4, LCTL, DPH6, ZNF521, SLC9A1, CXCR5, AKT3, SPATA17, LRCH1, PTBP2, CPA5, PABPC4, SMARCC2, CUX2, MYO10, DYRK1A, HECTD4, BRSK2, SYN1, DIAPH2, MGMT, GPR85, AGO3, ORAI3, DNM1, BCAS3, PPP3CA, RALGAPA2, CDKL5, PARP6, MED14, TXNL1, HGF, AHDC1, CAMK2G, DUSP14, NFIC, ARGLU1, ESR1, BPTF, RABGAP1L, MAT2B, MECP2, TCEANC2, ATP5MC3, ANKRD28, RIPOR2, CELF2, RNGTT, KCNQ1, UBN1, ARID1A, WDSUB1, LCOR, CDK15, ARL15, CRIM1, GALNT13, HMBOX1, SRSF11, CFDP1, LMO3, FHIP1B, NRG2, SP1, DENND4C, TNR, CBFA2T2, USP5, FOXO1, GRAMD1B, MSS51, ERI3, QTMAN, SHC1, SETD2, ARK2C, USP47, FGR, TTC29, HIF1AN, ACOT11, GRB14, ADGRL3, BCL9, AP1S2, SLC26A6, DUSP7, BMPR1A, NAA25, FTO, PKNOX2, NF1, ICOS, ZNF362, U2AF2, TRERF1, MEMO1, ATG9A, UTP11, UBAP1, XPO1, PPP3CB, TGFB3, ZFHX3, DOCK7, RAD51B, TOX, TRIP12, SBF1, TNPO1, SPAG9, SKI, ZFHX4, RCOR2, SCN8A, VRK2, TNIK, FGF8, ABLIM1, C1QL4, RBM39, PITPNM2, SNX10, PREP, WSB1, GSDMC, TTC36, CHN2, SRF, BAHCC1, PTBP1, ABCA2, CHN1, ADD1, ARID4A, LGR6, FAM76B, TLN1, FOXO6, CTNNBL1, SP3, KDM2A, NFIA, PTCH1, CHD2, FAM53C, TENT5A, NME6, EBF3, MED12L, IWS1, PLK2, RUNX3, LRBA, CSDE1, JAKMIP2, EIF4G2, RNF103, CNTROB, IKZF1, LRRC4, SMARCB1, CDH2, SPTAN1, LRPPRC, SMARCA2, CYB561D1, NR2E1, FUBP3, CPEB3, RBMS3, PAX2, CIPC, HS2ST1, TENM2, CLPS, CYGB, HDAC9, GATA3, CEP170, SPRY4, ITPR3, RETSAT, PSD2, SLAIN2, ZNF384, POLL, MYOCD, LMAN2L

Column: jci-135-189574-s039.xlsx-Fig_5A_center-SYMBOL
Genes (123): CLASP2, MBNL2, ATP6V0A1, SLC4A7, SMYD2, C1QL4, TNRC6B, PDZD2, DHRS11, LDB3, RALGAPA2, ZBTB16, AHI1, CASZ1, SDCCAG8, ASXL1, TIGIT, ETV6, SKAP1, DDX5, SLC12A3, PPP2R5A, TLE3, LGR6, AIP, IFTAP, FBLN5, CDK6, IKZF1, LEF1, ZBTB10, SMARCA2, RYR2, ARK2C, MBTPS1, U2AF2, HES1, ZBTB20, MLF2, NRGN, SPRED2, AUTS2, STK38, PAX7, NR2E1, NFIX, PITPNM2, DGKB, ZFP36L1, ZBTB44, PPP2R2B, RSRC1, AHDC1, BCL11B, SMG6, ANKRD44, EP400, PDCD1, PBX1, CSDE1, MAF, PRL, INTS6, SATB1, SKI, IL3, ACACA, SPOP, HAT1, AP1S2, SH3RF1, QTMAN, ZNF589, BABAM2, ZBTB7B, TANC2, CALCOCO1, SYN1, BCAS3, HIVEP3, CBFA2T2, FOXB1, ARB2A, RPS6KC1, FLNB, BCL9L, CDK13, NR1D1, ENAH, CHD7, EFNA5, CFDP1, ILF3, EIF4E3, RFLNB, UBR5, FGF8, CSNK2A1, C17orf67, KCNJ1, MYO3B, UBAP2L, SP1, SEPTIN3, CHD4, MYO18A, SPEN, HOXC4, ZNF362, CSE1L, PAX8, KIF21B, ZEB2, DYRK1A, NCOA2, PHC2, CRIM1, RIC3, GRK2, MRPS9, SPTLC2, ZNF608, SLC24A2

Column: jci-135-189574-s039.xlsx-Fig_A_right-SYMBOL
Genes (1021): NELFCD, RNF217, KCTD1, EXOC8, HIPK1, SND1, GDF11, RCOR2, CD46, THTPA, TP63, PPP2R5A, HOXB7, MRPS9, MRPS23, CTIF, HNRNPA2B1, ZSWIM4, PDLIM4, EIF2AK4, SMUG1, CHD1, GMDS, ACTN4, ZBTB44, AUTS2, ITSN2, ZNF589, SLC44A1, SLC12A3, TANC1, NR2F2, SP4, UBAP1, BCL2, SORL1, ATP6V0A1, ZMYM4, PHF21A, BTRC, CIT, ZNF703, ADK, NFE2L3, ANKRD44, CAMK2A, DIAPH3, SH3PXD2B, TPM1, CD40LG, MLLT3, USP33, SMARCC2, SUPT5H, AGAP1, ZBTB20, ZBTB16, POLR3B, SYN1, ZBTB7B, ZNF608, CAMTA1, BCLAF1, MAP3K20, SNX10, VTI1A, ZDHHC17, TRIO, FKBP4, ZNF281, ZNF831, ERBB4, CCDC88A, GAS7, TSHZ3, RAPGEF4, CPEB2, CELF3, SLITRK6, NLGN2, AHDC1, SHISAL2A, FBXW7, FAR1, WNT1, USP34, SNX9, KLHL29, POU2F1, LCTL, KANSL1, GATA3, CHN2, PREX1, PDCD1, PSD2, FBXO33, CREBZF, APC, BAHCC1, DENND1C, CPEB3, CDK6, ATP5MC3, PPP1R18, OGT, MADD, VCP, USP4, ABHD14B, TCEANC2, NLGN3, MYO18A, DNAJC24, JAM3, KIF1B, HMGXB3, OLFM4, CACNA1D, DENND10, HOXC8, MEF2D, TRIM8, TLN1, ICOS, CLTB, DOCK9, HHEX, MMS22L, XYLT1, GCG, TBC1D5, LMO4, NFIC, ZNF362, CD8A, PLGRKT, TSPAN14, DUSP14, LBX1, LEF1, HOXC9, ZBTB2, POU6F2, CDC42BPA, EXOC6B, STK38, ATOH8, NAA25, MCTP2, NRP2, TBC1D22A, PDE4D, AOPEP, POFUT1, FXR1, PURG, IKZF3, RRAGC, TSHZ1, CEP85L, PPP2R2B, REEP3, CD244, PITPNM2, DARS1, CALB1, CRK, ANKRD13A, RAB2B, DDX17, CCDC160, MID1IP1, ZFHX4, EBF3, SYNCRIP, ARHGEF1, CLTC, SEC24C, HIVEP3, ARID4B, PRPF40B, ACACA, POLR2E, GSE1, RPS6KC1, ARRDC3, UTP11, MSMP, CCSER2, LUC7L3, PAX8, GTF2F2, EZH2, HAT1, ADGRL2, PSMD13, CYGB, SKOR1, MYL3, HMX3, RSAD2, LRP5, B3GNT2, TSPAN31, CNOT6L, HECTD1, HS6ST3, CIPC, RORA, FOXN3, POLA1, DOCK1, CBFA2T2, HOXA10, FOXO6, CHD9, ETV4, TRIM33, SLAIN2, PURA, NFYA, MEF2A, CITED2, NPTN, CACNA1E, LRPPRC, SEMA3F, ATG9A, UBR5, CYB561D1, MYLK2, PNISR, CSNK2A1, ETV6, LRRC18, COPB2, ZNF621, INSYN1, VSNL1, HLCS, EPHB2, SNX17, AHI1, NRCAM, EPB41, CHD3, ARAP3, RMP64, NOG, NIPBL, NR4A3, TASP1, KCNH8, SEPTIN8, EFNB2, LRRC8D, GSDMC, U2AF2, GAS1, EWSR1, TRIM41, ZNF521, DHX15, NRSN2, KCNS3, CLVS1, NR2E1, DGKZ, KCNQ2, CREBBP, EMILIN1, YTHDF2, ELF1, TMEM256, ARHGAP25, CDK13, BNC2, CTNND1, HAAO, CDKN3, PREP, TMTC2, RBMS1, MSL2, HSD11B1, TRERF1, ERI3, SDCCAG8, SKAP2, NFIX, MEIS1, ETV1, LTBP2, NHEJ1, HIF1AN, FTO, CRIM1, AMPD3, CLK1, BCL11B, TEF, ZDHHC5, BCL11A, SUSD4, HERC4, DBN1, ZNF574, MYO3B, SMAD7, TET3, PBRM1, NRDE2, CTDSPL2, PDGFRB, KIF12, SUPT16H, NRIP1, ACTRT3, ZNF827, STARD13, INO80D, RARA, LMX1B, EIF4G3, BMPR1A, ID2, PPP1R16B, TARBP2, SH3PXD2A, GLIS1, BCOR, MICALL2, PRDM16, HOXA4, GSK3A, CACNA1A, CUX2, DHRS3, AGO3, IDH3B, ATP5MC2, GDF5, UQCRC1, NFIA, USP9X, GBX2, FAM193B, PAX6, HOXB4, HIRA, DUSP10, RUBCNL, BHLHE40, SPTBN1, TCF7L2, CYRIB, PEBP4, SEPTIN3, NFE2L1, ANKRD28, ZFC3H1, HOXB5, TRIP12, AKT3, BMPR1B, SPRY2, ACVR2A, ANGPT1, CAMKMT, RALGAPA2, HDAC9, CA6, HOXB2, CBX5, GLCCI1, ERLIN2, ARPP21, TMEM174, ALDH1A1, CDKN1A, MICAL3, CCDC93, HOXC4, ZBTB34, FBXL4, SIK3, SBNO1, FOXB1, TP53BP1, BICRA, GRM7, PAGE4, GAL3ST4, OPA1, SAMD4B, PRRC2C, AFG2A, MMP14, RFLNB, SKA2, TIPARP, MED14, CNTLN, RPGRIP1L, KDM2B, NF1, CDCP1, HGF, C2CD5, ZFHX3, LGI1, QTMAN, SMAD1, MOSPD1, OGDH, TCF20, CEP41, HDAC7, PSMD12, ACVR2B, SPEN, HNRNPL, TBX4, SSBP3, UBE2D3, AFG1L, CSDE1, RREB1, MAP2K4, SLC24A2, WDR82, CASZ1, TENM4, CSNK1G3, SHC1, SAMD4A, PPFIBP2, PRCC, MAP3K1, BCL9, TIMM23, ZBTB18, RPUSD4, U2SURP, RIC3, MTDH, WIF1, ATP11B, ERG, WDSUB1, TTC36, STRA6, DLL4, EVX1, EIF4EBP3, MN1, IL3, ATL2, WDR20, MYOCD, PARP6, CCPG1, RTL1, ROS1, WNT7B, DGKB, PRKCE, CREB5, RUNX3, MDFIC, CCDC25, CHAMP1, LHX5, MARCHF6, EYA4, LPP, SAMD9, PUM1, MYC, SMG7, FEZF1, VANGL2, ZFR, IFFO1, EPC1, MBNL2, GJA10, BPTF, BAZ2B, OSBP, C20orf203, PIPOX, SPAG6, CENPS-CORT, PLEKHM3, LMO1, RUFY3, MAP7, UCN2, SMARCB1, CDK5RAP3, CPNE1, VPS13D, IFTAP, IWS1, GFOD1, ALDH3B1, UNC5B, DENND1A, RAD51B, ASXL1, LRP12, BRPF1, BCL2L1, KCNIP1, PLEKHO2, NDFIP2, PRKCSH, SH3RF1, CD101, TMEM217, CCM2, FOXO1, TTLL5, WWOX, RASSF4, RNF220, TWF2, SPOP, HNRNPM, SKI, FGF8, PPP3CB, INPP4B, EXOC6, LRRN2, TMEM97, CACNA1G, CCNE1, SPTLC2, EIF1B, BCAS3, GRK5, GRAMD1B, WDR26, TNP1, IPO13, TMEM273, POLD4, BCAT1, KAZALD1, DNAJB5, CCRL2, MBTPS1, ARGLU1, ZNF407, TRIM66, TMEM25, RPS6KA3, EDARADD, DENND4C, RASGRP2, GRID2, YPEL2, GRIN1, RPN1, KCNJ1, FAM76B, INHBA, MGMT, SLC35H1, SLC43A2, SPAG16, NCDN, SLITRK5, CALR, TTC7B, SRSF11, FLNB, CHD4, EFNA5, SHC3, WWP2, PLK2, PHC3, IRS2, TPM3, TMEM161B, LMBR1, RPL10L, NRGN, RGS3, TMEM126B, CSNK1D, TXNDC11, VPS26B, CHN1, XPO1, RABGAP1, R3HCC1L, TNRC6B, FMC1-LUC7L2, SFPQ, LPAR4, ANXA6, ZRANB1, MSI2, USP15, NCOA2, SLAMF7, RNMT, NPAS1, CACNA1S, UBN1, SLC15A4, CDK8, ATXN7L3, UBAP2L, AP1S2, SYNGAP1, BLCAP, KLHL28, UBE3A, CERKL, CELF4, FIGN, CCDC171, IKZF1, NCR2, ABLIM1, RC3H2, KLF9, SPI1, TIGIT, NCALD, PHLDA1, MAP7D1, TM7SF3, MLF2, WDR11, TNFSF11, ZDHHC14, SLF2, SEC14L1, POU3F1, RTN4RL1, RBM14, SH2D3C, KCTD15, FBLN5, CNOT2, KIF21B, GSN, SNX1, ENAH, MGAT4A, TOX2, FOXP2, BRMS1L, YTHDF3, METAP1D, DTX1, MACF1, VAC14, HES1, LRP4, CLYBL, RPLP1, WDR25, SLC12A2, IQCH, ITM2C, BUD13, CBFA2T3, HOXC5, BRINP1, TTC9C, VRK1, SMAD3, NFIB, SLC26A6, HECW2, ACOT11, FLI1, MAP4K4, CTBP2, EML2, FOXD2, AEBP2, PLCL1, MECR, CLASP2, PTPRC, KALRN, EP400, RAB11A, SOX5, RELCH, KDM2A, USP7, LDB3, SZRD1, MFN2, RYR2, WASF2, RAB30, PAM, AP5M1, PEX14, LTBP1, FBXW8, P2RY1, CYP26B1, TLE3, SALL2, NEK6, RYBP, GRK2, PPARG, LGR6, EHBP1, ARK2C, FBXL14, ILF3, CAPRIN2, GK2, DDR1, LOXL3, ICE2, SMG6, LRRC73, SLC7A7, ENC1, LRBA, CPA5, TCERG1, TMC8, CLTA, C1QL4, FOXP1, NR1D1, KCND3, OTUD5, MIDEAS, RIN2, BRD7, KLF7, PRKCH, ZNF106, LTBP3, SLC41A1, MYCN, SGMS1, PLD3, TENT5A, SLC9A1, SOST, PPP3CA, BDNF, NIN, SSPN, REV3L, MSL1, SP7, PIANP, SMYD2, ZBTB1, PPARGC1B, LAMA3, WDTC1, MBNL1, ZNF385A, FBXO9, KDELR3, SHOX2, NDUFB9, SH3GLB2, DCHS1, TMEM59L, SMG1, VRK2, SKAP1, NR4A2, PRKG2, PPIL4, ADAM23, ARHGAP15, PDE1B, EIF4G2, VSIG4, SPRY4, FASTKD2, ITPR3, RYR1, MAP2K5, TNKS, IQSEC1, SATB1, FAM222A, TLN2, PDCL, SF1, BABAM2, NLK, AQP4, FBXO38, DACH1, CLPB, EBF1, RHOH, TRIP4, TLK1, LRMDA, ZFPM2, FOXD1, RUNX2, BCL9L, RABGAP1L, SCN8A, INTS6, CIC, ARB2A, TNRC6A, SETD2, MPPED2, ARRDC4, RALGAPA1, NABP2, TANC2, KLHL23, NR2F1, SKIDA1, GPR68, HSD3B7, AAK1, HOXB8, VPS18, TTC29, RNF103, ZEB2, PDZD2, DDX5, LCOR, FOXD3, CCN6, TBX18, FGR, TOB1, ANAPC10, TMCO5A, GPATCH2, RUNX1, CHKA, DHRS11, EIF4E3, KCNJ16, TCF7, BZW2, MAF, C17orf67, SERGEF, PBX1, APBB1, PLEKHA1, MECOM, NRXN3, NDST1, MBOAT1, RPS24, VCPIP1, HMGA2, DDIT4, TFPI2, TMEM245, SMARCA2, TTC39C, HCAR1, MLLT11, RABAC1, RBM39, SP8, CSNK1E, PTEN, LASP1, ELAVL4, TLE1, PAX7, ARHGEF12, PAX5, RFX1, SLC4A7, HOXA11, PTPRJ, FHL1, CXXC5, COMTD1, ABCC5, BZW1, CTNNBL1, CREM, PCBD2, MRGPRG, PHF20L1, RUSC2, TMEM164, UNCX, PBX3, CSNK2B, CDIN1, DGKA, TRPS1, WDR7, UBFD1, MED13, TAOK3, MAZ, ZSWIM8, MYH7B, DUSP6, TOX, AKAP6, PDSS2, PCCA, DYRK1A, GPR37L1, ZFP36L1, NAV3, CSE1L, MVB12B, NPSR1, ARHGAP6, EIF4G1, PROX1, ZNF462, TRA2B, ARID1B, RAC2, ITCH, EGR3, PDIK1L, ETS1, CCDC33, NREP, CHD7, DNAJC19, PABPC4, CALCOCO1, GADD45A, DLX1, PRL, KLHL32, G3BP2, GPR173, CFDP1, MYB, CKAP5, FOXP4, PPP1R10, TOP1, ZDHHC16, SLCO3A1, GGCT, CYP26A1, DENND1B, VASH1, FANCC, MEF2C, CD28, RIOK1, MAPKAP1, USP47, DNM1, CHPF2, BACH2, DUSP7, LHX1, GTSF1L, MEMO1, OTP, CD5, PTBP2, TCF4, UBE2G1, PSMD14, CDYL, DDX3X, LRRC41, SPRED2, ANGEL1, CUX1, SPAG9, CLPS, NOL4L, BNIP3, ZBTB10, RSRC1, TAOK2, CPA2, CELF2, KLF3, TGFB3, ARID5B, RUNX1T1, TLE4, CALU, TNIK, NCOR2, SOX13, ID3, NUP214, SBF1, PHC2, RAPGEF2, TMEM59, ARL15, NTM, GATA2, CCDC178, SLF1, ICA1
